Paper: PMC8584168
Gene lists read by software from the paper's tables and supplementary files (Rummagene). Names were converted to human gene symbols, whatever the organism studied; row order is not kept.

Column: ijms-22-11495.nxml--Genetic_Etiology
Genes (5): AR, HSD17B3, LHCGR, SRD5A2, WNT4
